Paper: PMC9281056
Gene lists read by software from the paper's tables and supplementary files (Rummagene). Names were converted to human gene symbols, whatever the organism studied; row order is not kept.

Column: 12957_2022_2697_MOESM1_ESM.xls-SuppTable1_GEP_Matrix-Unnamed_2
Caption: analysis was performed based on gene expression data, file “LM22.txt” (downloaded from “Supplementary Table **1**)  Additional file 1: Supplementary Table 1. Leukocyte signature matrix (LM22)
Genes (519): TOP6BL, BHLHE41, BRAF, ASGR2, RRP9, FCER1A, PLA2G7, DHRS11, CD244, RNASE2, ARHGAP22, SKA1, CD79B, CLEC4A, MAP9, BIRC3, MEP1A, FPR1, TNFRSF10C, ST3GAL6, SLC15A3, KIRREL1, CD6, C5AR2, NPAS1, DACH1, PTGDR, GPR19, ZBTB10, CCR7, ADGRG3, P2RY10, BCL11B, BTNL8, EPHA1, IRF8, PPFIBP1, VPREB3, CD7, CD8B, TEC, CD72, CCR6, CXCL10, CD3E, GFI1, CEACAM3, CD1A, DAPK2, PAQR5, PTPRCAP, P2RY13, CSF3R, FRMD4A, CHST7, CYP27A1, TEP1, KCNA3, CD38, ASGR1, IL26, LAG3, KIR2DS4, PTPRG, CTSG, ADRB2, RPL10L, CXCR6, DEFA4, CCR3, KLRG1, RRP12, CCR2, DENND5B, CD70, MNDA, TRAF4, IL1A, CCL17, ADGRE1, ZAP70, ZFP36L2, H2AC8, CCR10, CD19, BLK, LCK, KIR2DL4, IFI44L, CD160, GSTT1, HAL, ZBP1, GIPR, CXCR5, PMCH, SMPD3, PRG2, TBX21, SMPDL3B, MAP3K13, CD40LG, ACHE, WNT5B, CXCL9, ALOX15, ATP8B4, FES, CLIC2, CXCR1, PPBP, IL1B, RUBCNL, MEFV, FASLG, ANKRD55, AZU1, TTC38, FPR2, PLEKHF1, MBL2, RASSF4, TLR7, PAX7, MAST1, TMEM255A, RASGRP3, FCN1, CEACAM8, TCL1A, CD28, GPR171, CDA, CCL23, ZBTB32, PADI4, SLC2A6, ETS1, PDE6C, TNFRSF4, PLCH2, ACP5, GZMH, CDK6, OSM, EBI3, CD68, CRYBB1, TCF7, BARX2, C5AR1, CXCL5, CXCL3, ZNF165, GAL3ST4, LY86, FRK, SIT1, AIF1, IRAG2, FRMD8, MMP25, CD37, MAP4K2, PDK1, HNMT, IL3, CLEC7A, VNN1, DUSP2, BRSK2, ST8SIA1, TPSAB1, NPIPB15, IL18RAP, BST1, FCGR2B, CA8, TSHR, MS4A3, HSPA6, CD79A, FOXP3, P2RY2, GYPE, LAIR2, LY9, PSG2, IL12B, CCND2, COL8A2, NIPSNAP3B, FLVCR2, IL17A, MICAL3, FOSB, CHI3L2, SELL, CFP, KCNG2, GPR183, NCF2, PDCD1LG2, GZMA, CD180, QPCT, IFNG, SPOCK2, MYB, TLR8, EGR2, CST7, IL18R1, LILRA4, FAM124B, CTLA4, SLCO5A1, ALOX5, ADAMTS3, ST6GALNAC4, PLEKHG3, MGAM, CD1E, IL12RB2, UGT2B17, TXK, BPI, NOX3, CD4, HDC, TGM5, ORC1, C3AR1, HTR2B, FCMR, GRAP2, TRAT1, ABCB9, RIPOR2, CXCR2, KLRC4, CLEC2D, MACF1, NTN3, CTSW, FPR3, SKAP1, RASGRP2, PBXIP1, CCL7, IL2RA, RALGPS2, SLAMF8, MROH7, DCSTAMP, MSC, INKA2, P2RY14, ICOS, STEAP4, TLR2, PRF1, GPR18, PTGIR, KLRC3, UGT1A8, LEF1, DGKA, CREB5, MZB1, MMP12, BCL7A, CCL5, NAALADL1, PIK3IP1, CCR5, NFE2, PGLYRP1, BEND5, RGS13, EAF2, CD300A, APOBEC3G, TREML2, BCL2A1, IL33R, ZNF324, NTRK1, ZNF222, LTA, IL9, CCL14, LHCGR, FCRL2, IL21, CCL8, FZD2, CMKLR2, FCGR3B, CSF2, TMEM156, AQP9, SSX1, CCDC102B, UBASH3A, PNOC, KLRF1, CD5, APOBEC3A, MARCO, CD1B, CAMP, P2RX1, CDHR1, RSAD2, LILRB2, SOCS1, PTGER2, ICA1, CCL4, WNT7A, HLA-DQA1, CD33, CR2, ADAM28, FFAR2, CD86, CCL18, LILRA3, CHST15, RADX, TREM2, ELANE, PCDHA5, SLC12A1, ABCB4, SIGLEC1, HK3, LST1, CDC25A, CASP5, IL5, SIRPG, KLRB1, CXCL13, MAP4K1, IL7, COLQ, GALR1, RYR1, IL5RA, IL2RB, SLC12A8, HCK, CD3G, CCL22, DPEP2, HOXA1, SPIB, CD209, DPP4, FLT3LG, CD2, ARRB1, IGSF6, CPA3, SEPTIN8, CRTAM, MANEA, MARCHF3, GNG7, SP140, ADAMDEC1, FBXL8, CD80, NMBR, SIK1, S100A12, VNN2, S1PR5, CD27, MAK, HESX1, GNLY, RGS1, C1orf54, FAM174B, UPK3A, MAN1A1, LAMP3, ETV3, TREM1, TNIP3, BMP2K, LTC4S, PGGHG, PASK, CD8A, CD69, NCOR2, P2RX5, NR4A3, SH2D1A, SERGEF, FCER2, EFNA5, CHI3L1, MS4A1, ANGPT4, ADGRE2, LTB, GPR25, KYNU, GGT5, MMP9, NLRP3, KIR3DL2, PKD2L2, HHEX, FZD3, HLA-DOB, SCN9A, ITK, ADGRE3, CRISP3, BFSP1, CCL13, CD3D, PRR5L, RCAN3, TNFSF14, CYP27B1, KIR2DL1, NOD2, ZNF442, EPN2, CLC, VILL, SLC7A10, REN, IL4R, TNFRSF17, CCL1, DSC1, PVRIG, CEMP1, CD1C, CDH12, DHX58, CCL20, TNFRSF11A, TNFAIP6, TNFRSF13B, REPS2, TRPM6, IL4, CLEC10A, NCR3, LILRA2, MAGEA11, SLAMF1, CD96, CCL19, KLRD1, IL7R, TRPM4, SEC31B, HPGDS, ACAP1, IFNA10, RAB27B, AMPD1, APOL6, CSF1, RNASE6, GZMK, STAP1, HIC1, LIME1, CD22, GPR65, MXD1, GPC4, MS4A6A, PLA1A, EPB41, GASK1B, GZMB, ZNF286A, TRIB2, NPL, KLRK1, NKG7, LAT, GZMM, BACH2, DEPDC5, CD40, ZNF135, CXCL11, TYR, STXBP6, CD1D, SPAG4, AIM2, SEPTIN5, RENBP, HRH1, CMA1, PDCD1, CD247, BANK1, HPSE, NME8, RASA3, SAMSN1, IDO1, MS4A2, APOL3
